Source: Rummagene, which extracts columns of genes from supplementary tables. Genes are given as human symbols even where the study used another organism, and not in the table's order.

Genes (28): RPL31, ENPP3, IL1RAP, RPS16, OVGP1, RPL7, INPP5E, RPL7A, ACTB, RARRES1, CD109, KRT76, RPL18, ANXA2, ZNF638, RPS6, TUBB, TUBB4B, RPS8, STOM, CD9, RPL19, ANXA5, RPL6, RPS9, ANXA4, MUC16, EZR
Column: main.nxml-Table_1-Unnamed_1

Genes (11): UBA2, RAD50, HEBP1, MDH2, RPS21, GLUD1, CTSB, NUTF2, PRMT1, CUL1, DHX15
Column: main.nxml-Table_2-Gene_name

Genes (10): P4HB, TAGLN2, ARHGAP1, TPI1, GDI1, NME2, MDH1, IDH1, STXBP2, ITGB1
Column: main.nxml-Table_3-Gene_name

Genes (24): KRT18, ACTB, LAMC1, ZNF638, TUBB4B, TUBB, FGG, ANXA2, FGA, VCL, GAPDH, KRT76, VCAN, ACTC1, SMUG1, ACTN1, LAMB1, SPTAN1, SPTBN1, JCHAIN, COL15A1, SMC3, DES, INPP5E
Column: main.nxml-Table_4-Unnamed_1

Genes (603): COPG1, SYNE2, ESD, NOP16, ARHGAP1, FLNA, RAB35, LAMB2, PLEC, ATP1A1, PDCD10, EIF2S3, QARS1, LLGL2, CLIC4, P4HB, RPS20, TRIM25, NSF, MMP23B, CLIC1, UBE2N, RALB, YWHAG, CD9, SDCBP, KRT7, SEC23A, PHGDH, MARS1, HGS, SEC14L3, S100B, ABCC3, CNP, AQP5, PCBP1, RAB2A, LAMC1, STOM, FASN, PARK7, MUC1, EMILIN2, EML4, TFG, ELOA, PRKAG1, CLDN3, SLC5A1, RPL13, ITCH, MAP4, MYBBP1A, UGDH, NT5E, PLP2, WASHC5, GDI1, ELP1, SF3B3, KRT18, RAB13, PIK3C2A, CD109, CALR, PNP, EEF1A1, ARL3, NANS, RAB5B, LMNB1, WASL, DYNC1H1, CIB1, UGP2, CPNE1, MYADM, RPS9, LAMB1, KRT75, RP2, ZKSCAN8, PPP1CB, SRP68, DIP2B, HSPA2, EHD4, CAND1, TARS1, CDC42, EIF2AK2, RPL31, ITGA2, HDLBP, UNC45A, DYNLL2, NPEPPS, CEMIP, KARS1, RPL36, ABI1, DIS3L2, SPTAN1, LMLN, EIF2B4, EEF1G, RPS8, TMC4, PRXL2B, RPS27, SLC29A1, RUVBL1, GDI2, SEC23IP, ACSL4, NIBAN2, NRAS, RPL18, SMPDL3B, RAB1A, RPS3, ACTR1A, MDH1, SPTBN1, NUCB1, MYH9, BROX, GPM6B, RHOA, PRDX5, PSMB2, BASP1, P2RX2, RPLP2, PKHD1L1, EHD3, ALYREF, SPON2, STOML3, SEC16A, CLTC, EHD1, STX7, CKB, MYH14, LPL, RAB14, ATP1B1, RPL32, TUBB2A, MARCKSL1, RPL35, RPS7, CD47, DSP, EPHX2, NAPA, SLC44A4, TPI1, LDHB, LDHA, ALB, CNDP2, TAGLN2, AP2A1, AGRN, RARS1, PLCB4, ATP5F1A, ATP13A3, EZR, MYOF, SIL1, PDCD6, SDCBP2, HSP90AB1, SNF8, ARHGDIA, OSCP1, TTC38, ILF3, CPD, PSMA5, NIBAN1, RAB27B, RAB1B, ARPC4, PDXK, HYOU1, FLOT1, SLK, TPR, PRDX6, RRAS2, ZC2HC1A, GMPPB, SCAMP2, TPPP3, DARS1, HSPA5, AHNAK, LRBA, YWHAE, PEBP1, ALDOA, RPLP0, USO1, PDIA3, AGO1, PRDX1, RALA, KRT8, RPL10, CAPZB, CD82, VNN2, H1-2, DNAJA1, YWHAZ, TRIM47, BAIAP2, DPP4, NEK1, ATP13A5, RPS15A, IST1, GANAB, GPRC5C, HNRNPK, EIF2B5, CD81, SEC22B, ZNF638, PBRM1, MUC16, FHL1, AP3D1, ATP2B1, CSPG4, FCGBP, UPK3BL2, ACTN4, IGF2R, INPP5A, RABEP1, VCL, TTLL12, WDR73, REEP5, SRC, WDR1, SEC23B, DNAJB6, TM9SF3, PACSIN2, GLIPR2, YWHAH, RPL21, FKBP9, SLC28A3, PPIB, RPS27A, RPL30, EML3, NME2, VPS28, STK24, DHX30, SYNCRIP, NTM, BSG, QTRT1, YBX3, SERPINB5, CFL1, ALS2, STX3, AP2B1, TKT, G6PD, SCAMP3, MYO1C, DCTN1, A2M, STX2, PSMD5, ACTR2, EIF4A1, RPL14, RAP1A, GGT1, RPL19, SARS2, RPSA, AHCY, RPL7A, IL1RAP, ARRDC1, HSPA1A, B4GALT4, RHPN2, NHERF1, RAB11B, CAPS, DGKB, SELENBP1, PRDX4, TMBIM1, EEA1, ENTPD2, KRT19, ANXA7, MME, RPL18A, MUC4, MYO6, PMM2, ITGB1, DNAJC3, SLC15A2, RPL22, RAB5A, MAL2, MYL6, PSMB6, CACNA2D1, LRP2, SERBP1, AIDA, CHMP6, ENPP3, ACTN1, HRAS, RDX, SNAP23, PSMA2, SRSF3, CYBRD1, SYNGR2, RAN, S100A14, RPL5, STIP1, PSMA7, ANXA6, RAC1, AP2M1, ABHD14B, LRRC47, PSMC1, RPL34, MAP7, RPL27, APRT, AK1, CAB39, EPRS1, RPL13A, ARF3, MVP, VCAN, PGM2, RPL28, ACTC1, ANPEP, PGK1, PKM, PKP1, CDSN, NUCLEOLIN, ADD1, H1-10, DDX17, VWA7, PSMB4, INPP5E, MELTF, HNRNPL, CAP1, RRAS, RPS17, DCTN2, VPS4B, HSP90B1, NUMA1, CAPN1, HNRNPU, SRSF1, PURA, ANXA4, PRELP, STEAP4, CAPZA1, RPS16, SSB, ACTB, ALDH3A2, ATP2B2, PABPC1, PRMT5, ACP1, ENO1, QSOX1, LCAT, CAPN5, RPS14, RPS2, TSG101, ST13, NCKAP1, PYGL, RPS15, PURB, S100A10, RPS4X, LMNA, FTH1, RPS26, ARF6, TMC5, CUL4A, ANXA5, JAM3, MYO1D, RAB7A, PATJ, RAB10, TAOK3, RPS25, FKBP4, PYCR3, SLC1A1, MAP1B, TOLLIP, RPS6, DYNLRB2, PARP1, HSPB1, VIM, HPRT1, JCHAIN, TUBB4B, MYH10, SMIM5, STXBP2, KTN1, VAT1, HUWE1, EPS8, BBS7, MACROH2A1, EPCAM, DES, MFGE8, ANXA2, METTL9, RPL24, MSN, DRG1, ALDH1A1, ALDH3B1, EIF3E, PSMA4, PAFAH1B1, PSMB1, PIP4K2A, SFN, STXBP1, ITGB4, RPS3A, RACK1, RPL10A, CORIN, FAU, VWF, SRI, MYL12B, SEC31A, RPL6, RPL7, ACE, RPS24, PGD, RARRES1, RPL8, RPL4, PDCD6IP, PODN, EIF4A2, PSMA3, PSMA6, OVGP1, SEMA3C, NDRG2, S100A16, RAB6A, BCAS1, EEF2, TUBB, RPL3, SNRNP200, FRK, RUVBL2, TUBB3, DNAH5, PSMC2, PDIA4, CPNE3, SRP54, HSPA8, UBE2V2, TCAF2, SMCHD1, ABCA13, PROM2, RPL23, ALPL, RPS11, CAMTA1, CEP135, BAIAP2L1, SPTBN2, RAB18, CRB2, HSP90AA1, DYNC1I2, PSMD11, HSPA4, CCT4, ILF2, TOP2B, RPS27L, LZTFL1, HNRNPR, KRT76, ARL15, KRAS, PROM1, YWHAQ, TXN, ELP3, YBX1, SCIN, RAB5C, DNAI2, PSMA1, USP9X, IQGAP1, PAK2, SACK1H, COPB2, FARSA, YES1, TUBA4A, THY1, SRP72, GPC1, WARS1, VCP, OTUB1, PTX3, IDH1, SYPL1, JUP, ANXA11, YWHAB, PGAM1, H1-5, GAPDH, RTCA, TIMP2, ARF4, RPL27A, DDX31, DPYSL3, FAM151A, SEC61B, CYSTM1, NUDC, RPL26, HP, COPA, EPB41L3, FLNB, RPL38, MATN4, MOV10, CYFIP1, RPL29, AKAP9, HNRNPH1, MYH11, CHMP4B, NPTN, PRKCA, SLC34A2, DOCK9, TBCD, RANBP9, VAMP8, S100A11, STK26
Column: mmc2.xlsx-A_Cyclic-Unnamed_2

Genes (1355): APPL2, RPS27A, IPO5, RPL23, VAMP2, EFTUD2, CLDN3, CACYBP, CDK5, YIPF6, TTC12, SLC3A2, BRK1, MATN4, CCT7, PRKAR2A, PTPN23, PARP4, ARHGAP25, CALR, NUDT12, PKP1, TKFC, MYL9, DYNC1H1, RPL8, VWA7, MUC16, SDCBP, SPTBN2, ANXA4, CCDC50, DNAAF1, RPLP2, AK9, FBXW9, SH3GL1, SNRNP200, MARS1, LLGL1, GOLGA4, EIF2S1, PSMB4, LMAN2, SLC44A1, ARPC3, RPS24, RPS4X, BAIAP2L1, MYBBP1A, SLC15A2, RPL13A, RTCA, YARS1, ATP6V0D1, CFL1, G3BP1, EIF2S3, PTPRD, WASHC5, RPN1, ASRGL1, PYGB, ENPP6, MDH2, HEBP1, KPNB1, UBA2, SULF2, GDI2, EPHX1, SARS1, LAMA2, EIF4H, PDCD6IP, RPS2, OSBPL10, RPS14, RPS17, RBBP7, SPARC, PDLIM1, ACO2, VPS26A, ASL, SEPTIN9, TACSTD2, STAU2, KARS1, ARHGDIA, PDIA6, RPL22, ESRP1, SELENBP1, LZTFL1, SDF4, FAM151A, SIL1, CAVIN1, APOB, EPB41L3, CUL3, RPS21, ALDH18A1, FDFT1, IL1RAP, RSPH4A, NEK3, CNDP2, H1-10, KIF5B, DIS3L2, ALDH1A2, NAALAD2, RAD50, NPC1, NIBAN2, LRRC23, LGALS3, GYG1, ILF2, PSAT1, IQGAP1, CCT5, FAU, RPL30, ACTC1, FKBP4, LDHB, CD81, SRPK1, GTPBP1, RAP2C, HSPA5, EHD1, CNOT1, STX11, FAT2, LYN, YWHAE, RANBP9, TBCD, KIF3A, STX7, SPCS3, SMIM5, RUVBL1, COPA, CPNE3, SYNCRIP, HSPG2, PTGFRN, RPL13, MYL12B, GOLGB1, TMEM67, PICK1, SPATS2, PTK7, ACTR1A, TUBB, PDLIM5, GAS1, ARHGAP1, ITCH, ADK, TSG101, ACTB, HSP90AA1, ALS2CL, CRYAB, STXBP1, EIF5B, NAP1L4, WDR35, TPD52, SCIN, PAF1, DDX17, PSMB9, COPG2, UTRN, STOML3, RPS15A, AP2M1, UNC45A, PRKAB1, STX3, SNRNP40, EIF4B, MMP23B, ARHGEF16, TMPRSS6, GPM6A, ALDH3A2, IFT140, AGRN, LANCL1, HSP90AB1, EIF2B4, RAB10, UPK3BL2, PATJ, WDR37, LRP1, ANO6, ATP2B4, GSK3B, TAX1BP3, AHCYL1, DNPEP, ALS2, TCP1, NIBAN1, DCDC2, UPF1, COPS3, HEATR5B, METAP2, KRT76, RPS7, PSME2, ARL15, CAMK2D, RPL5, LDHA, LNPEP, MPDU1, RASA4B, ANKMY2, CKAP5, PAFAH1B3, MACF1, MME, PACSIN3, IGBP1, FMOD, HRH1, BCAS1, DHX15, PSMA6, DDB1, TARS1, NMNAT1, VIM, SEC16A, ENO1, MACROH2A1, NARS1, STX12, DNAH5, HGS, CHMP4C, IARS1, VDAC2, SDCBP2, RTCB, COPS4, DHX57, SRSF9, PPID, RAB7A, PDE4DIP, CMTM6, SPTAN1, SART3, CAV1, RRAS2, PGD, ARPC5, PSMD4, GPHN, C1QB, GIPC1, PRDX4, ARHGAP26, RPL10A, PYGL, ITGA2, ARHGEF37, ARL3, PGLS, SRSF3, DYNC2LI1, AQP5, GPC1, MVB12B, ZNFX1, IMPDH2, LLGL2, RPL7, PTP4A2, PARP1, SRGAP3, PWP1, NCALD, M6PR, SLC28A3, ADAM10, ACSL4, SERPINB5, MPP7, MTA1, PARK7, DBNL, KRT8, ROPN1L, NUTF2, EML4, ITGB1, ICOSLG, SNX27, KRT18, ELOB, S100A16, CD14, SUSD2, USP5, DNAH12, CPPED1, TPMT, RAB8A, EHD4, VPS37C, PSMC4, PCMT1, ZC2HC1A, SLC4A1, CETN2, PSMA3, TPM3, SDK1, PMM2, UFD1, DDX3X, TOP2B, RAB5B, YWHAQ, TMC5, TKT, RPL29, SLC36A2, PSMA5, SERBP1, RAB27B, RPS26, CCAR2, OCLN, EPM2AIP1, YES1, DAG1, RPL19, FN1, TEP1, PSMD1, RPL34, UPK1B, USO1, EPN1, COPB1, PSMA1, ADA, PPP2R2A, AKAP8L, ATP1A1, PODXL, HPRT1, PDXDC1, SBF1, DYNC2H1, HARS1, TULP3, MAP1A, SEMA3G, YBX3, IDH2, CPNE1, ZNF638, NME2, CDSN, AIMP1, CTTN, RPL35, CAND1, CYB5R3, NCKAP1, SEPTIN2, VWF, TUBB6, VNN2, OLA1, LAMP2, TNC, FASN, FLVCR2, RP2, GPRC5C, ANXA5, PSMC3, DKKL1, AHCY, AP2B1, MYO6, SPEF1, HTRA1, GORASP2, PLCB3, DGKZ, NANS, HBB, LCP1, CSNK1G3, SYNE2, DYNC2I2, VPS28, DNAJB6, SYNE1, CIB1, YWHAB, IDH1, CAP1, RAB1A, PRDX1, EPRS1, EFHD2, SERPINH1, CRB2, EIF2AK2, CCT2, LAP3, RABEP2, JCHAIN, CAPRIN1, CNNM4, DNAI2, SACK1H, EFR3A, ARPC1B, P2RX2, PLEC, PSMD3, PRPS2, RAB5A, SLC44A2, ITGB1BP1, PACSIN2, TMED10, TCAF2, TXN, CD47, PURA, RPL38, PRKCA, RAB11B, RAB18, GIPC2, IGF2R, STEAP4, PTPRG, PKHD1L1, PFN2, GMPPA, COL18A1, TMBIM1, CLTA, CHMP1A, TMED7, TPM1, VPS35, YBX1, H1-2, EIF3F, NACA, FAAP100, RARRES1, MYH10, COG1, CHMP2A, CHMP4B, NDRG2, AK7, PSMC6, PPP6C, EIF3B, SULT1C4, DDX39B, CAPNS1, RPL18A, LAMB2, TOLLIP, ABCA13, EPPK1, ERP44, CAPZA2, RAB7B, CEP135, FXR1, EEF1G, PA2G4, ETFA, COG5, PRKAG1, CLASP2, PARVA, EIF3D, EEF1A1, MELTF, LMNB1, DYNLRB2, PFKL, SPATS2L, SUPT16H, TRIM47, DOCK1, ISYNA1, ADD3, KRT19, SERPINB13, GAPDH, MLEC, RPLP0, G6PD, MVD, GPM6B, SMS, SEPTIN7, AGR2, ATP13A3, IQGAP2, ANXA6, RPS27, APEH, MYADM, NUMA1, NOP16, EPS8, EPCAM, PLEKHG7, RALA, EIF3H, PITPNB, FLOT2, PRPF8, STX2, LMLN, CLIC1, IKBKB, MYO1E, PSMB6, SEC23IP, STAM2, RASAL1, H1-5, SRP54, PPP6R3, WDR73, RAB14, SRI, LTBP1, MAP1B, GFUS, PSMB1, DDX31, LAMA5, PRMT5, WDR1, JAM3, CCT3, NAA15, FAM177A1, ACP1, PCBP2, PALS1, PGRMC1, COL1A1, NT5E, IST1, STK33, GALNT7, NMT1, PSMB2, SNF8, MFGE8, HP, YWHAH, SNX2, MOB1B, EPHX2, CSE1L, SUB1, SEC11A, FARSA, SRC, ACTR2, AKAP13, ARPC2, CD82, ITFG1, TLN1, TPI1, EEF2, APRT, ILK, HSPA4, CSPG4, SRP72, MYLK, DARS1, HDAC1, RHEB, NID2, MEAK7, BASP1, SCRN1, RBX1, GCA, QARS1, LTA4H, CENPE, TTYH3, PBRM1, KRT20, IFT46, GALNT2, SYNGR1, CFAP410, DPCD, OVGP1, PSMB5, TAGLN2, RNH1, PRDX5, PDCD6, EIF3M, BDH2, EPB41L5, IPO4, QSOX1, STAT1, HSPB1, ELP3, PACSIN1, GANAB, PIGR, LRRN4, GOLPH3L, CYSTM1, DNAJC5, SFPQ, EZR, CD151, ENPP1, NUCB1, GARS1, PROCR, RAB1B, DNM2, MYH14, PABPC4, ARPC1A, ACTR3, STAT3, LASP1, FARP1, ZKSCAN8, TPD52L1, RPS6, H2BC21, RANBP1, GPD1L, NAPA, RPS4Y1, USP9X, CUL4B, CAST, HEG1, ABHD14B, OSCP1, SULT1A1, MUC1, RIPOR1, C1QC, MSN, ILF3, SHMT2, MAP4, ELOA, TMED9, SEMA3C, PGK1, PROM2, VPS13C, ALDH9A1, NQO1, EPS8L1, DGKB, REEP5, AK1, RPS27L, SEC61B, DHX36, EHD3, BIN1, PPP1CA, CYBRD1, GOLGA3, TJP1, COPS8, CAD, HNRNPM, RSPH9, BBS9, VPS4B, DNAH9, HUWE1, ATP11A, ZC3H15, DNAJA4, RAB25, HSPA9, LARP1, CAB39, DIP2B, SNTN, UPK3B, BBS7, NPR1, KTN1, ACTN1, FLOT1, DCDC2B, PSME4, SRSF1, H1-0, EIF3L, PSMC1, ALPL, STMND1, RPS28, FXR2, HSPH1, SLC1A1, CHMP4A, DCN, RHOA, PGM5, HYCC1, SYPL1, RPS16, HSPA4L, RPS3A, RO60, HNRNPR, CCM2, SPON2, AP3B1, RRAS, RTN4, PRELP, MAL2, APOBEC3H, CHMP2B, AP2A1, CMPK1, AIDA, ACSL3, LMNA, S100A10, PDIA4, GFPT1, DOCK9, CLTC, ITGB4, KRAS, TNR, BLVRB, ATP2B2, STK24, PRSS8, SCAMP2, PRKAA1, CARMIL1, TBC1D10A, PIP4K2A, ANXA11, TREH, CLINT1, PTPA, CFD, DNAJC3, GALE, OAT, RAD23B, DDX5, MAPK1, STK25, DNAI1, SRPK2, PPP1CB, CAPS, NPEPPS, MAPRE1, LAMB1, ATP2B1, UBE2N, UBTD1, MARCKS, RIPOR2, DERA, CLDN1, VASP, HNRNPAB, AP1M2, DNAJC9, DYNLL2, TUBB2A, PIK3C2A, LMNB2, FBP1, UGGT1, ENPP3, PTGR2, YWHAG, PTX3, DHX30, PGAM1, ARL6, SEC14L3, FLNA, PSMC2, SRSF6, CAPN5, VSNL1, UBE2V2, S100A2, CSDE1, JUP, SNAP23, ANKFY1, FLNC, RPSA, CDC37, FSCN1, ARF4, CUL1, MTHFD1, RELA, RPS9, RPL26, MAGED2, SLC6A8, MYO5B, WASF2, TENM3, RPS8, CD55, MYO1D, TTLL12, ARRDC1, GLOD4, RAN, TUBA4A, DES, COG6, ANKRD44, UBR4, FHL1, SQSTM1, ST13, FUS, NTM, SCAMP3, HYAL2, GSTM3, PLXNB2, HSP90B1, RPL24, WDR77, ACO1, NSFL1C, SLC5A1, PSMA4, BLMH, CNP, ADD1, PLCB4, PSMA7, MYO5A, ANXA7, CASK, NHERF1, S100B, YKT6, RALB, RNPEP, CD9, CSK, CCT8, GRWD1, LANCL2, NCSTN, RPS15, ENAH, DNAJA1, ARL1, EIF3A, MYH9, CACNA2D1, DNAJA2, NASP, ELP1, PEBP1, ITGA6, B4GAT1, NPTN, DYNC1LI2, THY1, RPL36, DNASE1L1, HDLBP, GLIPR2, PKM, GIT1, ATP9A, PGM1, PSMD11, ALYREF, GALK2, VPS37B, UBA1, AGL, ST14, RDX, ABR, EML3, MVP, CCDC8, RHOG, RPS25, NAPRT, NEDD4L, LPL, EEF1E1, RARS1, CHID1, RPL4, PGM2, HNRNPH1, CAPZA1, PSMD5, INPP5E, ACTN4, LCAT, ARL13B, ATP11C, AGO1, HSPA2, COPE, HNRNPD, SNX18, LRP2, AGO2, ARF6, BAIAP2, DNAJB13, ABCE1, BSG, STK10, PTGIS, EEA1, RPL7A, DCTN1, FAM120A, RAB4B, APOD, SEPSECS, WARS1, NME9, SUGT1, GALM, CYFIP1, FGG, KALRN, CCT6A, VAMP8, ABRACL, RPL3, RPL27A, PNP, MUC4, FLNB, EDC4, PLSCR4, PRKCI, KIF13B, PAK2, COPG1, ZBTB40, VCAN, CCT4, SNX9, IFT27, ATP8B1, PSMD7, CCDC91, ROCK2, PRKAR2B, S100A14, RPL32, PIP5K1A, PPP2CA, DSG1, LRRC47, EEFSEC, PDXK, RPS11, ATP1B1, ALDOA, CPD, DPYSL3, PRAF2, RPS5, PRNP, PTPRJ, TSLIG3A, COPB2, BCAM, AHSA1, PCBP1, HYOU1, PRKACA, DYNC1LI1, TUBB3, ZMYND10, GDI1, A2M, EMILIN2, PYCR3, ACLY, IGL, TGM2, TM9SF3, OSBP, PARD6B, CHMP6, MYO1B, MYL6, OTUB1, EIF3I, TBC1D5, DNAAF10, PSMC5, SERPINB1, RPS3, CDC42, AP2S1, RRBP1, TIMP2, GLUD1, TTC38, ACE, CEMIP, COL15A1, NFIC, CLIC4, SLC29A1, PSMD13, MOV10, FTH1, RPL6, NSF, SEC24C, ACAT2, SEC31A, RABAC1, DNAJC13, RACK1, DCTN2, SPTBN1, CTNNA1, ALAD, AHNAK, DYNC1I2, NUCLEOLIN, HINT3, SSR4, STXBP2, RPN2, RPS19, COL6A3, CFAP20, TES, GAPVD1, PODN, RPS6KA1, ROCK1, SFN, TAGLN, EIF2B5, VCL, PSMA2, NTN1, AP1B1, RAB5C, ARL8A, TWF1, AP3D1, BAG3, AARS1, CPNE8, ANXA2, COL14A1, RPS6KA3, CRABP1, AKAP9, EML2, SLMAP, ENTPD2, TOR1B, NAPG, PRDX6, GMPPB, TRAPPC11, PLP2, RAB13, HSPB6, ALB, TMC4, CARM1, CSNK2A1, STAM, ATP8B2, IQCE, PABPC1, RAC1, CD58, MYH11, APMAP, DDX1, HSPA8, YWHAZ, SRP68, B4GALT4, LAMC1, MYO1C, PPIB, ADSL, DSP, USP40, DNM3, PRRC2A, CFAP300, TFG, ABCF1, PPP2R1A, PSMD2, VPS36, TRIM25, SPAG1, ATIC, PROM1, MDH1, RPL18, DHDH, TUBA1A, BROX, PURB, ANPEP, PEF1, RPL28, CORIN, UBA5, TAOK3, ATP6V1A, KCTD12, NUDC, HRAS, AOX1, ABRAXAS2, RUVBL2, CCNY, RABEP1, RPL21, SH3BGRL3, SEC23B, RTRAF, FBXL20, RAP1A, AP1G1, CKAP4, EIF4A2, HNRNPU, SEC13, GGT1, DPP4, FGA, CORO1B, EIF3G, STRAP, MRI1, CUL4A, CTSD, SNX5, OSTF1, PSMB3, FARSB, CSRP1, XPO1, ABI3BP, SMUG1, ELOC, BLVRA, SPON1, CKB, HNRNPA3, AHNAK2, TGFBI, ARHGAP18, CD109, RAB23, SF3B3, GYS1, UGP2, THYN1, VARS1, RHPN2, ICA1, TPR, HNRNPUL2, PPP1R7, ELMO3, SH3BP4, IPO7, ENTPD3, ESD, RAB2A, RAP1B, BAG6, FCGRT, GALK1, TOM1L1, ABI1, CRIP2, STOM, S100A4, MARCKSL1, PSME1, PDIA3, CAPZB, VCP, UPF3B, SLC44A4, RPL14, MAP7, GOLPH3, LAMC3, LAMA4, RPL31, PDE8A, AP2A2, ALDH1A1, TNXB, GCN1, PGM3, RAB6A, CAMTA1, PRMT1, SORT1, DYNC2I1, GPX1, GMPS, INPP5A, RPL10, SMPDL3B, CANX, P4HB, OSBPL9, LCN2, AKR7A2, RPS20, BPNT1, EIF4A1, PPP1R16A, PDCD10, EIF4A3, RPL27, FUCA1, ARF3, CAPN1, ATP8A1, ARG1, KRT75, JAK3, SKAP2, MAPK3, CDC50A, TIMP3, SLK, TUBB4B, ISOC1, PI4KA, RAB35, FCGBP, ARL8B, STAU1, RANBP10, MVB12A, VPS29, PLS1, ARPC4, STIP1, PDZK1, DBI, LIN7C, PRXL2B, RPL9, ALDH3B1, SPATA18, S100A11, RP1, TPPP3, PHPT1, COL12A1, EIF3E, HNRNPK, VTA1, GPC6, QDPR, CTSB, VAT1, NRAS, BIRC6, SSB, ARCN1, SYNGR2, METTL9, EIF4G1, LRBA, SMCHD1, PRKCD, LARS1, MAT2A, RAB34, SLC34A2, FRK, ZC3HAV1, PDCD4, MYOF, ITGA3, PAFAH1B1, ASCC3, SRGAP1, KRIT1, PRXL2A, PHGDH
Column: mmc2.xlsx-B_Pregnant-Unnamed_2

Genes (29): GDI1, TPI1, STXBP2, RPL26, MYADM, PHGDH, RAB1A, RPL31, TAGLN2, MYOF, MDH1, RAB1B, RAB5B, VWA7, PLCB4, ITGB1, TRIM47, CFL1, IDH1, SEC14L3, GMPPB, ARHGAP1, NME2, SMPDL3B, MAL2, P4HB, RAB35, HPRT1, ESD
Column: mmc3.xlsx-DAP_-_OF-EVs-Unnamed_1

Genes (778): NHERF1, FN1, NUP93, PKM, UGDH, AP3D1, HNRNPM, HAPLN3, TUBB4B, COPS4, LDHB, NDRG2, USO1, KRT19, RPL13, IL1RAP, NES, ARPC4, CACNA2D1, RPL26, RAD23B, DSC2, FLNA, DLST, HNRNPD, PGM1, LTA4H, COPG1, HSPB6, ALDOA, PABPC1, YWHAE, SRP68, YWHAG, SSBP1, CARMIL1, NSF, MDH2, PGRMC1, PLS1, CHMP6, UGP2, CAVIN3, CMAS, PGM5, SRSF3, RHPN2, HUWE1, SEPSECS, CCT6A, NEDD4L, SDK1, RPL34, TUBB3, RPS11, RPL27A, EHD2, RPL7, HSP90AA1, VARS1, APEX1, AARS1, ELP1, COPS5, RAB18, SELENBP1, GAS6, RAB1B, PSMD2, EIF3F, EPB41L2, HSPA8, ILK, MACF1, VCAN, PTX3, PURA, EIF2S1, DNAJA2, CTSD, ARPC3, LRBA, TUBA8, ABI1, RPS5, TKT, COL18A1, RPL14, ZNF638, GSTM3, MAPK1, PTK7, RPL9, SRSF6, NME5, SF3B1, CNDP2, ALDH1A1, COL1A1, ANXA2, VAMP8, PSAT1, EIF4A1, TPI1, AGRN, FARP1, CORO2A, RPS9, TRIM25, ACTN1, ITGB4, HDLBP, TUBB6, RAB11B, ENPP1, TGFBI, RPS16, CD47, FBLN2, UBR4, SDCBP2, GGT1, PSMA3, CPNE1, FERMT2, BAIAP2L1, PSMB5, BASP1, AKAP12, DLAT, RPL18A, GMPPA, CSRP1, TPM4, ACTN4, ABI3BP, GNB1, ACO2, LAMA4, SRPK2, FLNB, CCT8, HSPG2, CD44, DNAAF1, LZTFL1, CLTA, PSMB8, APRT, H1-2, CPNE3, H2AZ2, PPP6R3, MARS1, STXBP1, SLK, BROX, ALB, EZR, COL12A1, TCP1, LAMC1, PGAM1, AOC3, LGALS3BP, PTPRJ, VPS26A, CAP2, DYNLL2, EIF4A3, OVGP1, LMAN2, TNXB, MYL12B, SPON1, MOSPD2, PDPK1, CASK, GNAI1, TPMT, CPD, ATP6V1E1, EGFLAM, GNAI3, DLG1, RPL22, PACSIN2, GNA11, PPP2CA, GNAQ, NANS, GOLGA4, ASPG, RPL24, PROM2, FGG, RRAS, CYFIP1, TPPP3, PYGB, ACTL6A, RPS27A, MAP1B, SUB1, RAB10, HOOK1, ST14, RPLP0, MAPK3, SLC1A4, PSMD12, IDH1, INPP5E, TPM1, AIDA, DSP, EPHX2, DNAI2, NT5E, JUP, RPL36, EIF3M, GNAS, SLC29A1, KPNB1, GLIPR2, ADAM10, PKHD1L1, ABCE1, RUVBL1, PWP1, SNX9, SYNE2, GNG12, RPL10, RPLP2, PLOD1, EML4, LMNA, VWA1, COL14A1, CUL4B, DDAH2, ATP2B2, RPS26, ITGA6, VCP, PSMD5, RPL10A, KIF5B, CNRIP1, DHX9, RPL28, PRKAR2A, EIF5B, RPL7A, ATP6V0D1, SLC44A1, COPA, G6PD, PSMA2, SRI, CAP1, CAND1, EHD1, PKP1, RBBP7, HNRNPU, PGK1, KCTD12, CTNNA1, MYO1D, CEP135, APOB, ALDH3A2, ANXA5, GOLGA5, PAFAH1B1, SPTBN1, STOM, CRP, SNAP23, CFL2, EIF2S3, RARS1, TGM1, EIF3E, PPP1CB, FDPS, PLIN4, GNB2, LGALS1, RUVBL2, PPP1CA, PYGL, FRK, CAVIN1, MYADM, TTYH3, CD81, EPRS1, ATP2B4, PIK3C2A, YWHAH, ELOA, LAMB2, ITGB1, PSMC3, BSG, PDCD6IP, ENTPD2, PMM2, MTHFD1, TES, HSPA4, NDRG1, CLASP2, RPL6, RAB6A, NIBAN1, MACROH2A1, NIBAN2, GAPDH, CDC37, SMUG1, RAD50, ATP1A1, ALDH9A1, OGN, RAB14, PRDX4, GPM6B, ALDH18A1, TTLL12, PSMC2, EIF3D, SEC22B, PNP, HSPA9, RPS7, MUC16, DNM2, PARK7, ESD, SDCBP, USP9X, RPS14, VAT1, KRT18, RPL18, EMILIN2, SND1, STEAP4, PSMA1, ANPEP, EIF3H, SLC44A2, HSP90B1, PSMA5, RPL27, ITGAV, TMSB4X, PSMB9, PSMB4, SLMAP, NID1, AGTPBP1, LAMA2, FBLN1, PGLS, SYNE1, ANKFY1, SMC3, ATL3, EEA1, SYPL1, MARCKS, VIM, PSMB6, PSMC5, ITFG1, PSMB2, KRT8, ATP1B1, TUBB2A, RPL19, DPYSL3, RHOA, UTRN, CCT3, ARG1, MAP4, GFPT1, RNPEP, ACE, H1-0, MPST, NUMA1, H1-10, PSMA6, DYNC1H1, PDXK, NONO, AP2B1, UBE4A, TAGLN2, PSMA4, PPIB, PPFIA1, PARVA, WASHC5, PSME2, PEBP1, CCT5, ACTR1A, AP2S1, TBC1D10A, TP53BP1, DCTN1, CAST, TARS1, AKR7A2, TOP1, COPB1, ITGA2, STAT1, NAPA, FKBP4, MVP, ANXA6, CNP, PDIA3, AK1, PPP2R1A, CAPS, EIF3A, GLUD1, RPS15A, WDR1, GARS1, CD9, RPL4, RAB5A, NAP1L4, HNRNPAB, EEF2, PSMD7, COL6A3, RPL21, ARPC2, LIMK2, TPM3, LAMP2, MYH11, HP, CLTB, ZKSCAN8, MAGOH, LMLN, PI4KA, TXN, CBX3, ARF6, RANBP9, FAM234A, CLDN1, RAB5C, RPL5, KRT75, ITGA3, SDC4, PSMB7, FASN, PSME1, ELAVL1, SEC23IP, PDIA6, EHD4, COL15A1, VPS13D, NEK1, RTN1, PLEC, GDI2, SEC14L3, RTN4, MDH1, CNN1, RPS6, RBM47, RAB7A, TLN1, FSCN1, LAMA5, IQGAP2, JCHAIN, SYNM, P4HB, FARSA, ARCN1, CUL4A, HSP90AB1, PYCR3, NPTN, HSPB1, RTN3, YWHAQ, DNAJC9, CCAR2, GPX1, LRP1, RPS4X, CMTM6, CTNNB1, CSPG4, COL6A1, CTNND1, ENO1, CAMTA1, PGD, TNC, NACA, SEC13, KTN1, PSMC1, TJP1, AHCY, CLDN3, PBRM1, INPP5A, HYOU1, HSPA2, AP3B1, MYL6, COL6A2, VCL, AP2M1, MFGE8, DNAH5, MYOF, SLC4A1, KRT20, PRDX5, FLNC, PDCD6, MAP1A, TMPRSS6, PSMB10, RALA, ACLY, SYNCRIP, NPEPPS, ALDH3B1, HNRNPH1, HSPA4L, HNRNPK, ACTC1, ALDH7A1, RPSA, DPEP1, VPS35, SCARB2, KRT76, PLXNB2, HSPA5, ATIC, ACSL4, RPL3, MYO1B, ARL6IP5, AFG2A, MARCKSL1, IARS1, TUBA1A, RPL13A, CALD1, NID2, YWHAZ, DPYSL2, CALR, ACTB, RPS19, RPL23, MYLK, RAN, PSMB1, PGM2, MYO6, DDX17, RACK1, GDI1, AHNAK, SYNGR2, RAC1, ARPC5, SF3B3, WASF2, CFL1, DPP4, ANXA4, MADD, YWHAB, EIF3B, COL1A2, IQGAP1, ARF3, SAR1A, PRPF8, LAMB1, PTGR1, TPD52, CD58, MYH9, SPAG9, MSN, UBA1, CD109, CLTC, GMDS, DCN, TAPBP, ARF4, PRMT1, PHGDH, PABPC4, NUCLEOLIN, FHL1, TFG, RDX, CALU, SEC31A, CYRIB, SNTB2, CAPN5, LIN7C, FARSB, WDR82, F13A1, FTH1, HEBP1, ACTR1B, RPS3, LANCL1, COG5, ALPL, RPS24, DIS3L2, STX7, EPS8, ENPP3, EPCAM, EEF1G, TACSTD2, LYN, DDX31, ARHGAP1, VWF, PFKL, RAB1A, PDCD10, CAPZA1, GNAI2, CAPZB, LRP2, DOCK1, A2M, EFTUD2, DNAH9, CD82, RAB2A, SFN, MOV10, EIF3L, NARS1, RPS25, DDOST, DES, RPS2, PODN, NME2, STX4, AP2A1, DNPEP, ALS2CL, SFPQ, DSG1, TPR, SDC2, RPS8, RAB35, EPHX1, EIF3I, SEPTIN9, PFKP, RTCB, MYO1C, SUSD2, GALK1, ACTR3, PRDX1, SERPINB13, TOP2B, RPS3A, EMILIN1, CAV1, S100A10, AKAP9, ENPP6, SPTAN1, PARP1, ATP13A3, EEF1A1, CLIC1, TAGLN, PA2G4, LAMP1, DDX39B, CDSN, MATN4, CKAP4, VPS18, PRDX6, RP2, THY1, STIP1, SUPT16H, ETFB, ARHGDIA, SNRNP200, FLII, CAPN1, EPPK1, RPL8, SNRPD3, SEPTIN7, SEPTIN11, SNX2, PLP2, ST13, H2BC21, MYH10, PCBP1, GSTK1, EIF2B5, SULT1A1, MYO1A, CKB, ACTR2, GOLGB1, MYH14, RAB5B, COPB2, VPS4B, NCKAP1, EIF2B3, PSMD11, PSMB3, FCGBP, ALDH2, AP2A2, NQO1, IGL, S100A4, CCT4, LAP3, TUBB, PSMA7, PTGFRN, COPS6, ATP8A1, PSMD3, RAP1A, FGA, TMED10, ANXA7, SLC28A3, SEMA3C, GCC2
Column: mmc4.xlsx-A_Exp-Unnamed_2

Paper: PMC11994978 (part 1 of 2)
